Source: Rummagene, which extracts columns of genes from supplementary tables. Genes are given as human symbols even where the study used another organism, and not in the table's order.

Genes (53): PCSK6, MMP7, ST14, MEP1A, MMP2, MMP13, CTSB, KLK4, CTSL, ADAM8, HPN, PLAU, KLK8, FURIN, PCSK5, BMP1, PCSK2, MMP1, CAPN1, MMP12, KLK13, KLK2, CTSK, LGMN, ADAMTS2, KLK3, CTSD, KLK14, ADAMTS4, MMP15, MMP3, MMP14, PLG, MMP9, CAPN2, MMP26, MMP20, CASP7, KLK5, CMA1, MMP8, PCSK4, ELANE, TLL1, PRSS1, MMP16, ADAM12, MEP1B, GZMB, CASP3, ADAMTS5, PCSK7, PGA3
Column: 418_2017_1608_MOESM1_ESM.docx-0-Gene_symbol
Caption: Supplementary material 1 (DOCX 5109 kb)

Paper: PMC5767211
